Paper: PMC13589716
Source: Rummagene, which extracts columns of genes from supplementary tables. Genes are given as human symbols even where the study used another organism, and not in the table's order.

Column: v1.xml-Table_2-Gene
Genes (6): BDNF, CYP2D6, OPRL1, GATAD2A, BEND4, SLC6A4

Column: 439_2026_2866_MOESM1_ESM.docx-0-Gene
Genes (43): CHRNA5, CYP2D6, ZNF804A, TACR1, DAO, GAD1, COMT, OPRK1, CREB5, SLC6A4, OPRD1, GABRG2, FURIN, DRD3, CAMK2B, ANKK1, OPRM1, PARVA, CYP2B6, GATAD2A, FBXW4, DRD1, SLC39A8, APBB2, ABCB1, EXOC4, NCAM1, KCNC1, DRD4, TACR3, KCNN1, BDNF, OPRL1, DRD2, KCNG2, CNIH3, GABRB3, CNR1, MYOCD, BEND4, SCAI, UGT2B7, TH

Column: 439_2026_2866_MOESM2_ESM.csv--transcription_factor
Genes (746): IRF1, NCOR1, GMEB2, ZC3H13, BCL11B, NR2C1, RREB1, ZNF585B, OVOL1, ARID3A, NEUROD1, POU5F1, CCDC6, ZMIZ1, ZNF507, MLLT1, ZKSCAN1, PITX1, ZNF527, ZSCAN31, DDX20, TFDP2, SPDEF, PML, TBP, SMARCA4, ATF4, ZNF431, ATF7-NPFF, ZBTB8A, ZNF449, ZNF441, ZSCAN9, KLF11, ZNF224, ZNF782, ZNF430, CBX3, ZHX2, TSC22D2, UBTF, KLF4, ESRRA, NFYA, NBN, MAFG, ZBTB10, ZBTB25, ZNF680, SRSF9, ARID5B, NRF1, CHD1, ZSCAN5A, ELF3, IRX3, SMC3, TBX3, ZSCAN4, MITF, EGR2, YEATS2, ZNF264, E2F1, KDM6A, ZXDB, SKIL, ZBTB26, ATF1, ZNF780A, MYBL2, ZNF561, ZNF592, CEBPB, BATF2, IKZF2, AKAP8, SP5, SMAD2, SUPT5H, ZNF446, ZNF485, ZNF778, ZNF282, SKI, HOXA5, ZNF2, SOX13, HOXA10, TOPORS, RFX1, RELA, NR4A1, PRDM15, ZFP91, RBM17, ZBTB34, ZXDC, ZNF219, ZNF343, ZNF660, NFKB2, ZBTB38, ZNF623, SMARCE1, ZNF235, PRDM1, KAT8, TAF9B, RBM22, ZNF609, HDAC1, REPIN1, PCBP1, ZNF197, ZNF136, FEZF1, ZNF483, ZFP82, MAFF, MTA1, CLOCK, ZBTB39, KLF6, SMAD7, ZNF76, KLF17, DRAP1, CBFA2T3, KDM5B, GRHL2, ZBTB20, POLR2G, SIX1, IRF5, NFKBIZ, POGZ, E2F6, ZBTB3, HOXD1, HMBOX1, ZNF184, ZNF341, ZNF600, SP2, NR5A1, ZNF391, MLX, AHDC1, GPBP1L1, ZNF710, ZZZ3, ID3, KLF8, ZNF511, HIC2, ZNF598, ARID1B, ZNF239, NR2F2, MNT, ZNF444, ZBTB7A, TFE3, MYNN, E2F4, NR0B1, ZNF687, ZNF205, MXD1, ZNF292, ZNF784, PAX5, SMARCC2, ZHX1, ZNF157, ZBTB37, AGO1, KMT2A, TAF1, HMGXB3, ZNF664, SMAD3, NR2F6, GLYR1, MED1, ZNF414, KDM4B, STAG1, SIX4, ZNF827, ELF1, SSRP1, TOX4, MSX2, CREB1, ZEB1, ADNP, RAD21, ZNF580, ZNF616, CTBP2, FOXP1, NFIB, ZNF879, FOXK2, GATA4, HIVEP1, ZNF816, IRF4, ARNT2, SNAPC2, HMGA1, ZNF217, MTA3, HNF1A, ZNF232, ZNF33B, HOXB7, NANOG, ZNF503, ZNF596, HNF4A, MXI1, ZNF790, SMAD5, NFAT5, ZGPAT, SOX15, ZNF426, POLR2H, ZBTB2, ZNF792, SAP130, BRF2, ZNF608, GTF2I, YY1, RFXAP, SALL2, ZFP36L1, MNX1, ZBTB1, TMF1, ZMYM4, E2F8, ZNF3, BCL6, TBX21, HCFC1, REST, NACC2, ZFX, ZIC2, ARID4B, FOXA2, CREM, FOXJ2, ZNF146, ZNF891, SIN3A, ZNF646, GLIS2, SCRT1, SUZ12, ZNF451, HLF, RFX3, ATF3, SYNCRIP, ZNF747, IKZF1, DZIP1, BCLAF1, DIDO1, ZNF766, ZNF697, SRY, ZNF394, RXRA, MTERF4, RB1, ZNF740, GTF2F1, BACH1, ZNF800, HMG20B, HDAC3, NKRF, ZNF221, ZFHX2, BATF, SMARCC1, XRCC5, RNF2, ZNF709, ZFP64, MBD1, MXD3, PRDM6, EMSY, EED, ZNF207, TBX2, POLR2B, TRIM22, RFX5, GFI1, DNMT3B, ETV5, WIZ, ZNF692, ZNF652, SIN3B, ZBTB21, ZNF263, FOXO1, ZNF605, ETV6, THRA, ZSCAN25, ZFP36, ZNF607, ZNF281, SETDB1, SPEN, MEIS2, ZNF572, NFIC, ZNF865, ZNF629, TCF7, ZC3H4, ZNF644, FUS, BAZ2A, NFYC, GLI4, ZNF366, STAT5A, MEIS1, TAL1, CBFA2T2, GZF1, TARDBP, ELK1, CTBP1, ZBTB40, ZNF318, TCF7L2, ZNF160, HNF4G, EBF1, ZSCAN20, SP4, FOXA1, ZNF843, ZBTB11, USF1, ZNF337, TBL1XR1, PRDM4, NR0B2, IKZF3, PAX8, ZNF142, ZNF704, CEBPD, TRIM28, ZNF776, RERE, PHF20, SFPQ, ZIK1, RARA, TCF3, ZNF543, HINFP, GABPB1, HHEX, OSR2, BRD9, HES1, ZNF362, VEZF1, PRDM10, FOXC1, ZMYM3, LEF1, ZBTB14, DLX6, ONECUT2, TEAD1, KDM3A, CTCF, ZNF276, ZSCAN21, RBPJ, MIER1, NCOA1, ZFP1, ZNF746, KLF5, ZNF18, KLF12, NFATC3, MYC, EEA1, ZNF768, NFE2L1, POU2F1, NFYB, ZNF384, ZNF564, PKNOX1, IRF2, LIN54, SALL1, ZNF552, RUNX3, CHD4, ZSCAN29, NFATC1, ZMAT3, KMT2B, ARID4A, ZNF724, NR3C1, HOMEZ, WT1, ZBTB42, ZNF350, FBXL19, ASH2L, AFF1, HBP1, ZNF143, MIER3, ZC3H8, SUPT20H, ERF, SPI1, CHAMP1, POU2F2, MTA2, EP400, POGK, JRK, ZNF691, MTERF2, ZNF556, ZNF563, ZNF579, ZBTB6, NFE2L2, CAMTA2, MEF2D, THAP4, ZNF777, HMG20A, KLF10, ZNF148, CEBPG, ZNF48, SP7, BRD4, MTF2, CXXC5, ZNF274, ZNF526, FOXJ3, RCOR1, SNAPC4, NFRKB, IKZF5, ASH1L, SMARCB1, CREB3, ARHGAP35, FOXQ1, HES4, ZNF761, JUND, SRSF1, BCL11A, ZNF589, MZF1, ONECUT1, ZNF134, CHD2, PBX3, ZNF175, STAT3, ETS1, ZNF44, ZNF12, ZNF316, HNF1B, PRMT3, MIER2, ZNF614, ZNF462, MCM5, GLIS1, FOXP4, BMAL1, LCOR, ZNF518A, ZNF280B, DEAF1, ZNF770, GATAD2A, CUX1, THRB, NRL, ZNF10, GATA1, ZBTB12, ZNF133, ZNF398, RXRB, GATA3, ZNF839, SMAD1, ATF7, RBBP5, GATAD1, PBX2, ZNF138, CBX5, TFAP4, EGR1, THAP9, FOSL1, HMGA2, CSRNP1, RFXANK, COPS2, KLF1, MAFK, ZNF423, ZNF878, FOXO4, ZNF460, ZNF547, AGO2, RAD51, TAF7, PPARG, TFCP2, SNAI1, FOXF2, ELF4, ZBTB33, GATA2, MED13, MXD4, DACH1, KAT7, ZNF567, HLTF, PBX1, DNMT1, ZSCAN30, CBFB, ZNF512, MIXL1, ZFP69B, ISL2, LBX2, LCORL, U2AF1, GTF2E2, ZNF83, TGIF2, NONO, POLR2A, THAP12, ZFP90, GABPA, ESR1, ZSCAN5C, ZNF189, JUNB, EP300, KDM1A, U2AF2, HOXA3, ZNF624, ZNF510, SMYD3, EHMT2, ZNF512B, ZNF548, HNRNPL, ZNF558, ZNF317, NAIF1, SP1, HDGF, EZH2, HOXB5, NFIL3, ETV4, ZNF670, PHF5A, THAP1, L3MBTL2, ZNF654, CREB3L1, ZKSCAN8, JUN, TP53, PATZ1, YY2, IRF9, NCOA2, ZEB2, SAFB, MAZ, ZMYM2, ZBTB9, MYPOP, DMAP1, ZNF319, TOE1, TCF12, ZNF181, MAX, ZNF335, ZNF24, XRCC4, ZNF749, ZNF513, SMAD4, BMI1, ZFY, ETV1, GMEB1, FOXA3, NR5A2, HDAC2, AFF4, GATAD2B, SCRT2, AHR, HMGXB4, ZNF331, ZNF121, SOX6, PAXIP1, PROX1, SRF, ZNF574, KLF9, DMBX1, NFE2, ARNT, DR1, ZNF34, MGA, NR2F1, PHF8, BRCA1, ZNF501, TFDP1, ZNF407, BCOR, NKX3-1, ZNF619, ZNF225, CEBPA, DPF2, ZNF275, ZNF703, PHF21A, ZNF7, RBFOX2, KLF16, RELB, ZBTB48, BHLHE40, CC2D1A, NCOA3, ZBED1, ARID2, NFIA, FOXK1, ZNF329, THAP11, TIGD6, E2F5, ZBTB17, FOSL2, SP3, FOS, ZFHX3, SMARCA5, ZSCAN22, THAP7, TRIM24, KDM2A, E4F1, ZBTB43, BORCS8-MEF2B, ZNF280D, USF2, ZNF124, ZBTB44, ZNF546, INSM2, ZNF333, KLF7, ZNF324, ATF2, ZBED4, ELK4, HIC1, HOXA9, ZNF584, ZNF610, ZBTB7B, KDM5A, NR2C2, POLR3A, BCL3, REL, SAFB2, SOX5, CBX1, MEF2A, FOXM1, LARP7, STAT6, SIX5, ZBTB4, RCOR2, ZNF395, TEAD4, ZFP37, ZNF786, ZNF772, ZNF639, ZNF230, YEATS4, MBD2
